Paper: PMC12582314 (part 1 of 2)
Gene lists read by software from the paper's tables and supplementary files (Rummagene). Names were converted to human gene symbols, whatever the organism studied; row order is not kept.

Column: pnas.2516922122.sapp.pdf-0-Target
Genes (8): ASCL1 DBH DDC GAPDH MYC MYCN PHOX2B TH

Column: pnas.2516922122.sd04.xlsx-Dataset_S4-Unnamed_0
Genes (1719): AAK1 ABCA7 ABCG8 ABT1 ABTB2 ABTB3 ACADVL ACAP3 ACER2 ACHE ACKR3 ACSF3 ACSL4 ACTB ACTG1 ADAM28 ADAMTS10 ADAMTS17 ADAMTS2 ADAMTS7 ADAMTSL2 ADARB1 ADARB2 ADD1 ADD2 ADGRA1 ADGRB1 ADGRB3 ADGRD1 ADGRV1 ADM ADPRHL1 ADRA1B ADRA2A AFDN AFF1 AFF2 AGPAT2 AGPAT3 AGXT AHDC1 AHNAK2 AHR AHRR AIRIM AJM1 AK4 ALCAM ALDOA ALKBH5 ALOX12B ALOX5 ALOXE3 ALS2CL ALX4 AMD1 AMPD2 AMPD3 ANGPTL4 ANKRD33B ANKRD34B ANKRD37 ANKRD42 ANKRD50 ANKS1A ANO9 ANXA2 ANXA6 AP2A1 AP4M1 APLN APOBEC3B APOE APOL2 AQP1 AQP10 ARAF ARF4 ARFGEF3 ARHGAP20 ARHGAP27 ARHGAP31 ARHGAP33 ARHGAP44 ARHGAP45 ARHGAP6 ARHGEF10 ARHGEF16 ARHGEF3 ARHGEF37 ARHGEF40 ARHGEF5 ARHGEF6 ARID1B ARID3B ARID3C ARID5A ARL2 ARMCX3 ARRB1 ARRDC3 ARRDC4 ARSA ASCC3 ASGR1 ASGR2 ASIC2 ASIC4 ASPHD2 ASTN1 ATL1 ATOH8 ATP2B2 ATP4A ATP6V0E1 ATP6V1F ATP7B ATP8B2 ATRN ATXN7L3 AVPI1 AVPR2 AXIN2 B2M B3GALT6 B3GNT9 B4GALNT1 B4GALT5 BACE2 BAHCC1 BAIAP2 BAIAP2L1 BAMBI BCAM BCAR1 BCAR3 BCAS1 BCHE BCL11B BCL3 BCL9L BCOR BDKRB2 BEGAIN BHLHE40 BHLHE41 BIK BIRC3 BIRC7 BLCAP BLVRA BMP1 BMP2 BMP3 BMP5 BPNT2 BRD4 BRICD5 BRINP2 BSCL2 BST2 BTG2 BTN2A1 BTN2A2 BTN3A2 BTNL9 BTRC C11orf24 C1QTNF1 C1QTNF6 C1orf115 C1orf21 C1orf226 C2CD2 C2CD3 C2CD4A C2CD4B C2CD4C C3orf70 C6orf120 C8orf58 CA12 CA2 CA3 CA8 CA9 CABLES2 CABP1 CABP7 CACNA1C CACNA1D CACNA1G CACNA2D2 CACNG3 CADM1 CADM3 CALHM4 CALR CAMK2N1 CAPN5 CAPZB CASKIN1 CASP9 CAST CASZ1 CAV1 CBFA2T3 CC2D1B CCDC127 CCDC136 CCDC183 CCDC184 CCDC57 CCDC69 CCDC86 CCM2L CCND1 CCND3 CCNG2 CCP110 CCSAP CD164 CD209 CD22 CD33 CD40 CD55 CD59 CD7 CD74 CD81 CD83 CD93 CDC27 CDC37 CDC42EP2 CDH10 CDH22 CDH3 CDH6 CDH7 CDK19 CDK20 CDK8 CDKAL1 CDKN1A CDKN1C CELF2 CEMIP2 CENPB CEP85L CERT1 CETN2 CETP CFAP184 CFAP298 CFAP36 CFAP410 CFAP43 CFAP46 CFLAR CGREF1 CHD1L CHDH CHFR CHIC2 CHL1 CHMP4B CHN2 CHPF CHPF2 CHRD CHRDL1 CHRM4 CHRNA2 CHST1 CHST15 CHST3 CHST7 CHSY3 CITED2 CLBA1 CLCNKA CLCNKB CLDN4 CLEC11A CLEC4M CLIC1 CLIC4 CLINT1 CLIP2 CLK3 CLMB CLPTM1L CLSTN1 CLTB CMC4 CMPK2 CNKSR3 CNOT6L COBLL1 COL12A1 COL18A1 COL1A1 COL23A1 COL27A1 COL5A1 COL5A3 COL6A2 COL7A1 COL9A2 COLEC12 CORO2B COX11 COXFA4L2 CPNE5 CPNE9 CPOX CRABP2 CRB2 CREB3 CRELD2 CRH CRISPLD2 CRLF1 CRTAC1 CRY2 CSAG3 CSDC2 CSF1 CSRNP1 CST1 CST3 CSTB CTHRC1 CTSL CTU2 CTXND1 CUL4A CX3CL1 CXCR4 CXXC5 CYB5A CYB5D1 CYFIP2 CYLD CYP26B1 CYTH3 DAB2 DAB2IP DAP DAPK1 DBI DCAF12L2 DCAF7 DCBLD1 DCC DDC DDHD1 DDR1 DDX19A DDX41 DDX60 DDX60L DEDD2 DENND1A DEPP1 DGCR6 DGKK DGKQ DHCR24 DHCR7 DHRS13 DHRS2 DIAPH1 DIAPH2 DIO3 DIXDC1 DLG4 DLK2 DLX2 DLX5 DLX6 DMBX1 DMRTA2 DNAAF11 DNAAF19 DNAH6 DNAJB11 DNAJB5 DNAJC1 DNAJC3 DNAJC6 DNER DOCK11 DOCK2 DOCK3 DOCK6 DOK5 DOP1B DPEP1 DPF3 DPYSL3 DPYSL4 DRAP1 DRC9 DRD2 DRICH1 DRP2 DSC2 DSCAM DSE DSP DTX3L DTX4 DUS1L DUSP15 DUSP22 DUSP3 DUSP5 DUSP8 DUSP9 DYNC1I1 DYSF EBF2 EBF3 EBI3 EBNA1BP2 ECE1 EDC4 EFCAB3 EFHC1 EFHD2 EFNA1 EFNB1 EFR3A EFR3B EGLN1 EGLN3 EGR2 EGR3 EGR4 EHD1 EHD2 EHD3 EHD4 ELF4 ELFN1 ELFN2 ELMO1 ELOVL4 EMILIN2 EMP3 ENDOD1 ENDOV ENPP1 ENPP3 ENTPD7 EPAS1 EPB41L4B EPHA2 EPHA3 EPHA4 EPHA8 EPHB1 EPO EPS8L2 EPS8L3 ERAP1 ERBB3 ERCC6 ERLIN2 ERO1A ESPN ESR2 ESRRB ETFB ETV4 EXOC3 EXT1 EXT2 EZR F10 F2RL2 F8 FADS3 FAH FAM110B FAM131B FAM13A FAM156A FAM156B FAM193A FAM219A FAM234B FAM241A FAM78B FAM90A1 FANK1 FAT2 FBH1 FBLN5 FBXL8 FBXO17 FBXO27 FBXW7 FBXW9 FCER2 FCGR2A FCGR2B FCGR2C FCRLA FCRLB FDFT1 FEZ1 FGD5 FGF11 FGFRL1 FHL2 FHL3 FHOD1 FIBCD1 FIGNL2 FKBP14 FKBP1B FKBP5 FLII FLNC FLRT1 FLVCR2 FMO1 FMO5 FNBP1L FOS FOSL1 FOSL2 FOXG1 FOXJ2 FOXO1 FRAS1 FRG2B FRMD8 FRRS1L FSCN1 FSCN2 FST FSTL3 FSTL4 FUBP3 FUCA1 FYCO1 FZD5 G0S2 GABBR2 GABRA2 GABRD GABRQ GADD45B GADD45G GALNT1 GALNT18 GALNT9 GAPDH GAS6 GATA2 GATA4 GATA6 GBE1 GBP4 GCAT GCC2 GCLC GCSAM GDE1 GDNF GDPD5 GEMIN7 GFAP GFPT1 GGA2 GGA3 GGCT GGT7 GHR GINS2 GLCCI1 GLO1 GLRX3 GMPPB GNA15 GNB2 GNG11 GNG3 GNL2 GOLGA3 GORASP1 GOSR2 GPAT3 GPBP1 GPC3 GPC4 GPER1 GPI GPR139 GPR146 GPR153 GPR158 GPR26 GPRC5B GPRC5C GRHL1 GRID2 GRIK3 GRIK4 GRIN2D GRINA GRIP2 GRM4 GRN GSDME GSN GSTM1 GSTM2 GSTM3 GSTM4 GSTM5 GUCD1 H2AC13 H2BC5 H4C8 HAPLN3 HBG1 HBG2 HCN4 HDDC2 HECW1 HERC3 HERC5 HERC6 HES1 HES7 HEY1 HEY2 HIC1 HILPDA HIP1 HIVEP2 HIVEP3 HK1 HK2 HM13 HMGCR HMOX1 HOXD11 HOXD13 HPCAL4 HPS4 HPS6 HRAS HRH1 HSD17B4 HSPA5 HSPA6 HSPB7 HTR1D HTR1E HTR2C HTT HYOU1 IAH1 ICAM1 ICAM5 ICOSLG ID1 ID2 IER3 IER5 IER5L IFFO2 IFI30 IFI35 IFI44L IFI6 IFIH1 IFIT1 IFIT3 IFITM1 IFITM3 IFNGR1 IFNLR1 IFT57 IGDCC3 IGF2 IGFBP5 IGFN1 IGSF10 IKZF1 IL10RA IL11 IL18BP IL1RN IL2RB IL32 IL4R IL6R IL6ST IL9R ILDR2 IMPDH1 INF2 INHA INSIG2 INSRR IQGAP2 IQSEC2 IRAK2 IRF1 IRF7 ISG15 ISG20L2 ITGA3 ITGA5 ITGA8 ITGB2 ITGB3 ITIH5 ITPK1 ITPKB ITPRIP JMJD6 JPH3 JUN KCNA2 KCNA3 KCNAB2 KCNC1 KCND3 KCNH6 KCNIP3 KCNJ12 KCNJ5 KCNK9 KCNMA1 KCNN1 KCNN3 KCNQ1 KCNQ3 KCTD11 KCTD12 KCTD17 KDELR1 KDR KIF1C KIF21B KIF26B KIF3B KIFC2 KIRREL1 KISS1R KIT KLF11 KLF13 KLF2 KLHDC10 KLHDC7B KLHL31 KLHL36 KRABD3 KRT17 KRT3 KRT77 KRT8 KSR1 L1CAM LACTB LAMB2 LAMB3 LAPTM5 LARGE1 LAYN LBH LBX1 LDHA LDLRAD4 LDOC1 LEF1 LETM1 LFNG LGALS1 LGMN LIG4 LILRA6 LILRB1 LILRB2 LILRB3 LILRB5 LIMCH1 LINGO1 LIPG LMAN2 LMF2 LMLN LMNA LMO1 LMTK3 LONRF1 LOX LOXL2 LOXL3 LPCAT1 LPIN2 LPL LRATD1 LRFN1 LRFN2 LRFN3 LRFN5 LRP2 LRPAP1 LRRC10B LRRC2 LRRC4 LRRC55 LRRC58 LRRC59 LRRN1 LRRN4 LRRTM3 LTF LUM LY6E LY6H LYAR LYPD6B LYSMD4 LZTFL1 MAB21L3 MAB21L4 MADCAM1 MAFB MAFF MAFK MAGED1 MAGEE2 MAGEH1 MAMDC4 MAML2 MAN1C1 MAN2B2 MANF MAP2 MAP2K1 MAP2K3 MAP3K11 MAP3K14 MAP3K4 MAP3K8 MAP4 MAP6 MAP6D1 MAP7 MAP7D2 MAPK1 MAPK4 MAPK6 MASP1 MATCAP1 MATCAP2 MATN1 MBD1 MBOAT7 MCFD2 MCHR1 MDGA1 MECOM MED10 MED23 MEF2A MEF2C MEGF6 MEIS2 MEOX1 MERTK METTL16 METTL23 MFSD2A MGAT3 MGLL MIB2 MICALL2 MID1 MID2 MIDEAS MIEF2 MIMS1 MME MMP17 MMP19 MMP2 MMP9 MN1 MNMIP1 MOCS3 MON1B MORC4 MORN2 MPC2 MPDU1 MPP2 MRFAP1 MRPL36 MRTFA MSX1 MSX2 MT1X MTCP1 MTFP1 MTHFD1L MTMR4 MTRR MTSS1 MTSS2 MTUS1 MUC12 MUC3A MUS81 MVD MXRA7 MYBPC3 MYL4 MYLK4 MYO10 MYO16 MYO18A MYO18B MYO1E MYO5A MYO5B MYO7B MYOF N4BP3 NADSYN1 NAP1L2 NAT16 NAV2 NAV3 NCCRP1 NDNF NDRG1 NDRG2 NEB NECAB1 NECTIN1 NECTIN2 NEDD9 NEFL NEFM NEIL2 NELFA NES NFAM1 NFATC2 NFE2L1 NFE2L3 NFIX NFKB2 NFKBIA NFKBIE NGLY1 NHERF2 NHSL1 NHSL3 NIM1K NINJ1 NIPAL1 NIPAL3 NKAIN4 NKD1 NKD2 NKX3-1 NKX3-2 NLRC5 NMUR2 NOCT NOD1 NOD2 NOG NOL3 NOS1AP NOS2 NOTCH2 NPAS2 NPEPPS NPHP1 NPHP4 NPNT NPPB NPR3 NPTX1 NQO2 NR4A2 NR4A3 NR6A1 NRG2 NRK NRN1 NRP2 NRXN2 NSF NSG2 NSUN2 NTF4 NTN1 NTNG2 NTSR1 NUAK2 NUCB1 NUP160 NXPH3 NXPH4 OAF OAS1 OAS3 OBSL1 OCA2 OCLN OGFR OLFM1 OLFM2 OLFML2A OPCML OPRL1 OPTN OR10V1 OR1F1 OR2A4 OR2V1 ORMDL3 OS9 OSCP1 OSTF1 OSTM1 P2RX3 P3H1 P4HA1 P4HA2 PAF1 PAICS PAM PAMR1 PAPPA2 PARD3B PARD6B PARM1 PARP10 PAX3 PCDH10 PCDH19 PCDH8 PCGF2 PCGF5 PCMT1 PCNX3 PCP4L1 PCSK6 PCYT1B PDCD4 PDCD6 PDE4C PDE4D PDGFB PDIA2 PDIA4 PDIA6 PDXK PDZD4 PDZD7 PDZD8 PEDS1 PELO PERM1 PFKFB4 PFKL PFKP PGA3 PGA4 PGA5 PGP PGRMC1 PHC2 PHF24 PHLDA1 PHLPP2 PI4KB PID1 PIEZO1 PIGG PIGQ PIK3R1 PIK3R5 PIM2 PIP4K2C PITX1 PKIA PKIB PLA2G4D PLAAT3 PLAGL1 PLAT PLCH2 PLCXD1 PLEC PLEKHA8 PLEKHB2 PLEKHD1 PLEKHF1 PLEKHF2 PLEKHG1 PLEKHG2 PLEKHG5 PLEKHH1 PLEKHM1 PLOD2 PLP1 PLPBP PLPP3 PLPPR4 PLSCR1 PLXNA2 PLXNA4 PLXNB2 PLXNB3 PM20D2 PNMA3 PNMA8B PODN POFUT4 POLG POP7 POPDC1 PPARG PPAT PPFIBP2 PPL PPM1K PPME1 PPP1R11 PPP1R15A PPP1R16A PPP1R16B PPP1R18 PPP1R2 PPP1R2B PPP1R3B PPP1R3C PPP2R1A PPP2R1B PPP2R2B PPP2R2D PPP2R5B PPP4R4 PRCC PRDM12 PRDM16 PREB PRG2 PRICKLE2 PRKAA2 PRKAB2 PRKCD PRKD3 PRLHR PRNP PROCR PRODH PRR7 PRRT4 PSD2 PSD4 PTCH2 PTDSS1 PTGER2 PTGES PTGIS PTH1R PTHLH PTPRJ PTPRN PTPRU PUSL1 QSOX2 RAB11FIP5 RAB1A RAB24 RAB28 RAB37 RAB3B RAB9A RABL2A RABL2B RAC2 RAI14 RAMAC RAP2C RAPGEF1 RAPGEF5 RASA3 RASEF RASGRF1 RASGRP2 RASSF7 RBFOX1 RBFOX3 RBM11 RBM15B RBM20 RBMS1 RBPJ RCAN3 RD3 RELB RELT RER1 RESF1 RFTN1 RFX2 RGL1 RGL3 RGL4 RGS16 RGS20 RGS4 RGS5 RGS8 RHBDF1 RHBDF2 RHOB RHOBTB1 RHOBTB2 RHOG RHOU RHPN1 RHPN2 RIC3 RIGI RIOK1 RIPK1 RIPK2 RNF217 ROBO2 RORA RPS6KA2 RPS6KA6 RPTOR RRAGA RRAGD RRP7A RRS1 RSAD2 RSPH3 RSPH4A RSPO1 RSPO2 RSRP1 RTL1 RTN4 RTN4R RTN4RL2 RUNX1 RUSF1 RYR2 S100A16 S100A3 S100A4 SACK1D SAMD10 SAMD14 SAMD15 SAMD4A SAMD5 SAMHD1 SAPCD2 SAT2 SBNO2 SCAP SCARB1 SCARF1 SCGN SCN4B SCO1 SCRT2 SCYL1 SDF2L1 SDK2 SEC11C SEC14L2 SEC14L5 SEC23IP SEC24A SEC24C SEC61A2 SEC61G SECTM1 SEL1L SELENOK SELENON SEMA3C SEMA3F SEMA4B SEMA5A SEMA5B SEMA6C SEMA7A SERINC2 SERINC3 SERINC5 SERPINA12 SERPINA9 SERPINB1 SERPINB6 SERPINB8 SERPINE1 SERPINI1 SETBP1 SETD3 SEZ6L SFMBT2 SFR1 SFT2D1 SFXN3 SFXN5 SGCE SH2B2 SH2B3 SH3GL2 SH3GL3 SH3PXD2A SH3RF3 SHANK1 SHISA8 SIGLEC10 SIK1 SIK2 SIM2 SIRT4 SIRT7 SKIDA1 SLC12A3 SLC12A7 SLC16A14 SLC16A3 SLC16A6 SLC16A9 SLC18A1 SLC18A3 SLC1A3 SLC1A7 SLC22A2 SLC22A4 SLC25A37 SLC25A4 SLC25A40 SLC26A6 SLC26A9 SLC27A1 SLC27A3 SLC28A3 SLC2A1 SLC2A11 SLC2A14 SLC2A3 SLC2A4 SLC2A6 SLC32A1 SLC35B1 SLC35E1 SLC36A1 SLC36A4 SLC39A1 SLC3A2 SLC41A1 SLC43A2 SLC43A3 SLC4A10 SLC4A3 SLC4A4 SLC5A12 SLC5A6 SLC6A1 SLC6A19 SLC6A6 SLC6A8 SLC7A3 SLC7A5 SLC7A6 SLC8A1 SLC8A3 SLC9A1 SLCO2B1 SLCO4A1 SLK SMAP2 SMARCA2 SMIM10 SMIM10L2A SMIM3 SMOC2 SMOX SMPD1 SMPD2 SMS SMTNL2 SNAI2 SNAI3 SNCB SNRNP48 SNX18 SNX25 SNX32 SOBP SOCS1 SORBS2 SOX5 SOX7 SOX8 SOX9 SP6 SPAG1 SPAG4 SPAG7 SPARC SPHK1 SPIB SPNS2 SPOCK1 SPOP SPPL2A SPRY1 SPRY4 SPRYD3 SPSB1 SPTB SQLE SRCIN1 SRD5A3 SRMS SRPRA SRRD SRSF12 SSPN SSR1 SSTR2 SSTR3 ST3GAL1 ST3GAL6 STAC2 STAP2 STARD13 STAT1 STBD1 STC1 STC2 STING1 STK10 STK17A STK32A STK32C STK35 STON1 STON2 STPG1 STT3A STX3 STX4 STX7 STXBP4 SUCO SURF2 SURF4 SV2C SVEP1 SWAP70 SYDE1 SYDE2 SYNGR1 SYNGR2 SYNGR3 SYNJ1 SYNJ2 SYNPO SYS1 SYT10 SYT13 SYT2 SYT6 SYT7 TACC1 TADA2B TAFA5 TAGLN3 TAP2 TAPBP TATDN2 TBC1D10A TBC1D30 TBC1D4 TBR1 TBX3 TBX5 TC2N TCAF1 TCEAL4 TCP10L TDO2 TDRD7 TEAD1 TEAD3 TEC TECR TENM2 TENM4 TENT4A TENT5A TERT TFAP2C TFF1 TFRC TGFB1I1 TGFB2 TH THSD4 THSD7B TIAM1 TICAM1 TIPARP TJP2 TLE2 TLE3 TLL1 TLL2 TLN2 TLX1 TM9SF1 TMCC3 TMED9 TMEM102 TMEM109 TMEM115 TMEM132B TMEM132E TMEM141 TMEM145 TMEM158 TMEM184B TMEM215 TMEM229A TMEM229B TMEM255A TMEM255B TMEM35B TMEM45A TMEM50A TMEM50B TMEM51 TMEM59 TMEM59L TMEM62 TMEM63B TMEM64 TMEM74B TMPRSS4 TMUB2 TNFAIP3 TNFAIP8 TNFRSF10B TNFRSF13C TNFRSF14 TNFRSF19 TNFRSF1B TNFRSF25 TNFRSF9 TNFSF9 TNIK TNIP1 TNIP2 TNK2 TNNI1 TNNT2 TP53I11 TPBGL TPM1 TPM3 TPRG1L TPSAB1 TPSB2 TPSD1 TPST2 TRADD TRAF1 TRAF3IP2 TRANK1 TRAPPC3L TRIM29 TRIM5 TRIM55 TRIM8 TRIM9 TRIO TRIOBP TRMT44 TRPC3 TRPM5 TRPV2 TSKU TSPAN4 TSPAN9 TSPEAR TSPYL1 TSSC4 TTI1 TTYH3 TUBA3C TUBB2A TULP4 TXK TXNDC17 TXNIP TYK2 UBASH3B UBE2J2 UBE2O UBE2QL1 UBE2Z UBN1 UBXN10 UBXN11 UCN UGDH ULBP2 UNC13D UNC93B1 UPB1 UPP1 UPRT USP25 USP51 UST UTRN VASN VAV2 VDAC1 VEGFA VGF VIM VPS13C VPS4A VSIG10L VSIR VWA1 VWA5B1 VWCE WDR1 WDR73 WDR90 WFS1 WNK2 WNT10A WNT10B WNT11 WNT3 WNT6 WNT7B WRNIP1 WSCD2 WT1 WTIP XYLT1 XYLT2 YAP1 YJEFN3 YKT6 YOD1 YWHAH YY1AP1 ZAP70 ZBTB2 ZBTB4 ZBTB49 ZC3H12A ZCCHC12 ZDHHC12 ZDHHC16 ZFP36 ZFP36L2 ZFPM2 ZIC2 ZIC5 ZMIZ1 ZMIZ2 ZMYND11 ZNF175 ZNF267 ZNF275 ZNF385C ZNF395 ZNF432 ZNF436 ZNF441 ZNF442 ZNF443 ZNF469 ZNF615 ZNF672 ZNF703 ZNF799 ZNF823 ZNHIT2 ZSWIM8 ZYX

Column: pnas.2516922122.sd05.xlsx-Dataset_S5-Unnamed_0
Genes (1129): AARS1 AASS ABAT ABCA1 ABCA3 ABCC4 ABCD1 ABCG1 ABHD3 ABLIM1 ABRAXAS1 ACAD10 ACBD7 ACLY ACOT11 ACSF2 ACVR1B ADAM23 ADAMTS19 ADAMTS3 ADAMTS8 ADAMTS9 ADAMTSL4 ADCY1 ADD3 ADNP AFF3 AGTPBP1 AKAP13 AKAP6 AKIRIN2 AKNAD1 AKR1A1 AKT3 ALDH2 ALG10B ALG13 ALKBH2 ALKBH7 ALMS1 ALPK1 AMOT AMPH ANAPC5 ANAPC7 ANK2 ANKRD29 ANKRD36C ANKRD44 ANKS6 ANO6 ANOS1 ANTXR2 AOPEP AP3M1 APBA2 APC2 APP APPL2 ARID1A ARID2 ARRB2 ARVCF ARX ASAH2 ASAP1 ASAP3 ASF1B ASIC1 ASNS ASPM ATAD1 ATCAY ATE1 ATF2 ATF7IP ATIC ATM ATP11C ATP1A1 ATP1B3 ATP2A1 ATP5F1B ATP5MC2 ATP7A ATP8A1 ATXN2 AUTS2 B3GALNT2 B3GNT4 B3GNT5 B4GALNT3 BAG1 BAG2 BAG6 BARD1 BASP1 BAZ2A BBS10 BCKDHB BCL11A BCL2L13 BCL7A BDNF BEND4 BICDL1 BID BMERB1 BMP7 BMPR1B BMPR2 BNC2 BNIP3 BRIP1 BRME1 BRMS1L BTBD2 BTF3 BTG3 BUB1B BUB3 C12orf57 C14orf132 C22orf39 C2CD5 C3orf80 C4orf46 C5orf24 CACNA1B CACNB3 CACNG6 CADPS CALHM2 CALM2 CAMK1G CAMK4 CAMKK2 CAND1 CARD14 CARF CARMIL3 CBFA2T2 CBR4 CBX5 CBX8 CC2D2A CCBE1 CCDC112 CCDC150 CCDC188 CCDC50 CCDC71L CCDC74A CCDC74B CCDC77 CCDC80 CCDC88A CCNB2 CCSER2 CCZ1 CCZ1B CD24 CD248 CDC25B CDC45 CDH11 CDH2 CDH23 CDH24 CDK14 CDK5RAP2 CDK6 CEBPD CECR2 CELF5 CENPE CENPF CEP152 CEP170 CEP70 CEP97 CERK CHCHD6 CHD3 CHD4 CHD7 CHN1 CHPT1 CHRNA3 CHRNA5 CHRNA9 CHST8 CHST9 CIB2 CIT CITED4 CKMT1A CKMT1B CLCN5 CLMN CLSTN3 CLU CMIP CNBP CNGB1 CNNM2 CNOT1 CNTLN CNTN1 CNTNAP3 CNTNAP4 CNTRL COL14A1 COL24A1 COL3A1 COLEC11 COQ10A CORO2A CPE CPNE8 CPS1 CPSF6 CRB1 CREB3L4 CREBL2 CRIPT CRTAP CS CSPG4 CTAG2 CTDSPL CTIF CTNND2 CTSC CUL9 CUX1 CXXC4 DACH1 DAZAP2 DBP DBX2 DCAF6 DCHS2 DCLK2 DCN DCTN2 DCTN4 DDR2 DDX11 DDX6 DENND2A DENND6A DERA DFFB DGKB DGKH DGKI DGLUCY DHFR2 DHTKD1 DIABLO DIP2B DIRAS1 DKK3 DLG2 DLGAP2 DLL3 DMXL2 DNMT3A DOCK10 DPP6 DPYD DQX1 DST DTNA DYNC1H1 DYRK1B DYRK2 EBF1 EEF1B2 EEF2 EEF2K EFHD1 EHMT2 EIF2AK1 EIF2D EIF2S3 EIF3A EIF3E EIF3L EIF4B EIF4E2 EIF4E3 EIF4EBP1 ELAVL1 ELAVL3 ELF1 ELMOD2 EMID1 EMILIN1 EMILIN3 ENO3 ENPP2 EOGT EPB41L3 EPHA5 EPHX2 ERFE ERP29 ESPL1 ESPNL ESRRG ETNK1 ETV1 ETV6 EXOC4 EXTL2 EYA4 EYS FABP6 FAIM2 FAM107B FAM117B FAM120C FAM163A FAM20C FAM216A FAM53B FAM53C FAM89A FANCL FAXDC2 FBLN1 FBP1 FBRSL1 FBXO30 FBXO32 FBXO7 FBXW8 FGD4 FGD6 FGF18 FGF19 FKBP4 FKBP7 FMNL2 FNDC5 FOXC1 FOXN2 FOXN3 FOXN4 FOXO3 FOXO3B FOXP1 FOXRED2 FRMD4B FRMD6 FRS3 FRZB FSD1 FSIP2 FXR1 GAA GAB1 GAB2 GALNT11 GALNT12 GALNT16 GALNT6 GARNL3 GAS2L3 GATA3 GBX2 GCFC2 GDF11 GFRA1 GLDC GLIS2 GMFB GNB4 GNPTAB GOLIM4 GPAM GPR176 GPR83 GPRIN3 GPSM2 GRAMD1A GRAMD1B GRIA4 GRPEL2 GTF2I GTF3C3 GUCY1A1 GUCY1B1 GULP1 H1-0 H2AC25 H2AZ2 HACD1 HADH HDAC10 HDHD5 HEBP2 HECA HECW2 HES6 HHAT HHIP HIBCH HIPK2 HMBOX1 HMCN2 HNMT HNRNPA1 HNRNPA1L2 HOGA1 HOOK3 HOXC4 HOXC5 HOXD8 HOXD9 HP1BP3 HPF1 HRK HSD11B1L HSP90AB1 HSPB1 HSPG2 HTR3A HTR6 HTRA1 HUWE1 HVCN1 ICA1 ID4 IDH1 IGF2BP3 IGFBPL1 IKZF4 IL17RD IL21R INHBE INTS6 IRAK1BP1 IRX3 ISCA1 ISL2 ISYNA1 ITGA7 ITGB8 ITM2C JADE1 JADE2 JAKMIP2 JAM2 JARID2 JDP2 JMJD1C JMY JRK JUP KANK2 KANSL1L KANSL3 KAT2B KAT6B KCNAB1 KCNH3 KCNJ8 KCNJ9 KCNK2 KCNQ2 KCNQ4 KCTD3 KDM7A KHDRBS1 KIAA1549 KIF13B KIF19 KIF1A KIF21A KIF23 KIF3C KIF4A KITLG KLC4 KLF12 KLF3 KLF7 KLF9 KLHDC3 KLHL12 KLHL24 KNTC1 KRAS KREMEN1 LAMA3 LAMB1 LANCL1 LAPTM4A LARP4 LARS1 LCOR LDHB LEPR LETMD1 LGR5 LHX8 LIMA1 LMO3 LNPK LONRF2 LPCAT4 LPP LRCOL1 LRRC4C LRRC7 LRRC8D LRRK2 LRRN2 LRRN3 LRRTM1 LSAMP LSM14B LSM2 LSM4 LSM7 LTA4H LTAP1 LTBP4 LYL1 MAB21L1 MACF1 MAGEF1 MAN1A2 MAOA MAP1B MAP1LC3A MAP2K6 MAP3K20 MAP3K5 MAP4K4 MAPK12 MAPK3 MARF1 MAT2A MAT2B MBNL1 MCC MCF2L MCF2L2 MCRS1 MED1 MED24 MELTF METRNL METTL21A METTL9 MEX3B MFAP3L MFAP4 MFSD6 MID1IP1 MKI67 MKNK2 MMP15 MOXD1 MPHOSPH8 MPHOSPH9 MPPED2 MRAS MRPL42 MSI1 MTHFD2 MTNR1A MTOR MXRA8 MYL6B MYRIP NAB1 NACA NALF1 NBAS NCAM1 NCAM2 NCAPD2 NCBP2 NCOA2 NCOA3 NCOA6 NCOA7 NCOR2 NCR3LG1 NDUFA7 NDUFB9 NDUFS1 NDUFS7 NEK1 NELL1 NEUROG2 NFASC NFATC3 NFE2L2 NFIA NFYB NGEF NHS NIN NINL NISCH NLGN1 NME4 NOMO1 NOMO2 NOMO3 NOP53 NPTXR NR2C1 NR3C2 NR4A1 NREP NRIP1 NRSN1 NSD1 NSUN3 NT5DC2 NTNG1 NUMA1 NUP210 NUSAP1 NUTF2 NXPH1 NYNRIN OCIAD2 OGDHL OGFRL1 OPA1 OPRD1 OSBP2 OSBPL10 OSBPL1A OSR2 P2RX7 PABPC1 PACSIN1 PAN2 PANK3 PAPSS1 PARP4 PARVA PATZ1 PAWR PBX1 PBXIP1 PCBD1 PCBD2 PCBP2 PCBP3 PCCB PCDH18 PCDHGC3 PCM1 PCMTD1 PCNT PCOLCE PDE3A PDE8A PDGFD PDLIM3 PDPR PEBP1 PELI2 PEPD PER3 PEX26 PEX5 PEX5L PFKM PGAP1 PGAP4 PHB2 PHF14 PHF6 PHGDH PHIP PHLDB1 PHTF2 PI4KA PIK3R3 PIKFYVE PLCB1 PLCB2 PLEKHA6 PLEKHH3 PLEKHM3 PLIN5 PLLP PLPPR3 PLXDC2 PLXNC1 PMAIP1 PMS1 PNMA8A PNPLA3 PNPLA6 POGZ POLD2 POU4F1 POU6F1 PPFIBP1 PPHLN1 PPM1H PPM1J PPM1L PPP1CC PPP1R13B PPP3R1 PRIMA1 PRKAG1 PRKAR2B PRLR PROS1 PROX1 PRR36 PRRT1 PRSS12 PRUNE2 PSD PSD3 PSIP1 PSPH PTEN PTGES3 PTGFR PTMA PTPN18 PTPRD PTPRH PTPRN2 PTPRS PUM1 PXMP2 PYGB QPRT R3HDM2 RAB3D RAB3IP RAB40B RACGAP1 RACK1 RALGAPA1 RALGDS RAN RANBP1 RANBP2 RAP2A RAPGEF4 RARB RARG RAVER2 RBBP4 RBM24 RBM3 RBM43 RBMS2 RBMS3 RBP1 RCBTB1 RDX REC8 RENBP RFX3 RGMB RGS10 RGS2 RGS9 RIMS3 RIMS4 RMND5A RMP64 RNF130 RNF144A RNF169 RNF182 RNF34 ROR1 RORB RPH3AL RPL10 RPL10A RPL11 RPL13 RPL13A RPL14 RPL15 RPL17 RPL18 RPL19 RPL22 RPL23 RPL24 RPL26 RPL27 RPL29 RPL3 RPL30 RPL31 RPL32 RPL35 RPL35A RPL36 RPL37 RPL37A RPL38 RPL39 RPL4 RPL5 RPL6 RPL7 RPL7A RPL9 RPLP0 RPLP1 RPRD2 RPS10 RPS11 RPS14 RPS15 RPS15A RPS17 RPS18 RPS19 RPS2 RPS21 RPS23 RPS24 RPS26 RPS28 RPS29 RPS3A RPS4X RPS6 RPS6KA5 RPS7 RPS8 RPS9 RPSA RSL24D1 RSPRY1 RUNX1T1 RUSC2 SARM1 SARNP SATB2 SAXO6 SBNO1 SCAMP1 SCD5 SCG2 SCLT1 SCN3A SCN5A SCUBE1 SDK1 SERPINE2 SERPINF1 SERTM2 SESN3 SETD7 SETDB1 SF3B1 SFRP1 SGO2 SGPL1 SGSM1 SGSM2 SH3KBP1 SH3RF1 SHC1 SHD SHMT2 SHROOM3 SIAH3 SINHCAF SIPA1L1 SKIL SKP2 SLAIN1 SLC12A6 SLC16A10 SLC16A7 SLC17A8 SLC1A5 SLC25A12 SLC25A25 SLC25A3 SLC35A5 SLC35E2B SLC38A1 SLC38A2 SLC39A10 SLC39A11 SLC44A5 SLC4A7 SLC4A8 SLC5A3 SLC6A15 SLC6A17 SLC7A11 SLIT3 SLITRK3 SMAD1 SMARCAD1 SMARCC1 SMARCC2 SMARCD1 SMARCD2 SMIM15 SMYD3 SNAI1 SNAP91 SNX30 SOCS4 SORCS1 SORD SOX12 SOX2 SOX4 SPATA20 SPEN SPG11 SPSB4 SQOR SREBF1 SREBF2 SRGAP1 SRGAP3 SRL SRRM4 SSH2 SSX2IP ST3GAL2 ST8SIA1 ST8SIA2 ST8SIA3 STAC3 STAMBP STAMBPL1 STAR STARD4 STARD9 STMN1 STMN3 STMP1 STOX1 STRADB STXBP1 SULF2 SYBU SYNE2 SYNM SYNPO2 SYT1 SYT14 SYTL4 TAC3 TACC2 TADA3 TAFA2 TANC1 TARS1 TBC1D16 TBC1D5 TBC1D9 TBCD TCF12 TCF3 TCF4 TCHP TCN2 TDG TEAD2 TERF2IP TESC TFCP2 TFDP2 TG THAP2 THEM6 THOC5 THSD7A TIA1 TIMELESS TIMM13 TIMP2 TLCD4 TLE4 TMEM108 TMEM119 TMEM120B TMEM121B TMEM131L TMEM151B TMEM169 TMEM196 TMEM201 TMEM237 TMEM35A TMEM65 TMOD2 TMPO TMT1A TMTC1 TMTC2 TMX4 TNS3 TOP2A TOP2B TP53INP1 TPBG TRAF5 TRAK1 TRAK2 TRERF1 TRIB1 TRIL TRIM2 TRIM66 TRIM67 TROAP TSC22D1 TSHZ3 TSPAN11 TSPAN3 TSPOAP1 TTC3 TTC39C TTC8 TTK TTL TTYH2 TUBE1 TUT4 TXNRD1 UBA1 UBE2E3 UBE2F UBXN7 UCK2 UGT3A2 UGT8 UHRF1 ULK2 UNC13B UNC80 USF3 USP13 USP21 USP33 USP37 USP49 USP5 USP9X VARS1 VEGFC VIPR2 VLDLR VSTM2A VWA8 VWDE VWF WDR12 WDR17 WDR7 WLS WNK1 WNT5A WNT8B WSB1 WSCD1 WWC1 XRCC4 XRCC5 XYLB YPEL3 YTHDF2 ZBTB18 ZBTB33 ZDHHC15 ZEB1 ZFHX2 ZFHX3 ZFHX4 ZGRF1 ZHX3 ZKSCAN1 ZKSCAN2 ZKSCAN8 ZMYM2 ZMYM3 ZMYND8 ZNF253 ZNF280C ZNF33A ZNF33B ZNF358 ZNF362 ZNF385A ZNF428 ZNF467 ZNF510 ZNF516 ZNF521 ZNF536 ZNF581 ZNF605 ZNF608 ZNF609 ZNF618 ZNF664 ZNF675 ZNF678 ZNF737 ZNF74 ZNF75D ZNF770 ZNF804A ZSWIM6
